Paper: PMC8649724
Source: Rummagene, which extracts columns of genes from supplementary tables. Genes are given as human symbols even where the study used another organism, and not in the table's order.

Column: Table_4.xlsx-UP-Gene_names
Caption: Click here for additional data file
Genes (1043): LACC1, JAK1, EP300, NDST1, MCMBP, KIFC1, RRM2, ADAMTS5, SGCE, CCDC86, EVA1A, SPTLC3, PRKAG2, TJP2, CD276, GNPTAB, CMTM3, DHDDS, OSBP2, KNL1, ZEB2, STK11IP, CDC20, CSNK1D, AKAP11, MLLT1, SEPTIN4, UBAP2L, LAT, LAMP2, NDUFV2, NSD2, SQSTM1, FOXC2, STBD1, TMEM69, CDK5RAP2, SHCBP1, STAMBPL1, NR2C2, USP33, SLC12A2, SCARB1, EPS8, ARHGAP21, AHNAK2, FGFR1, ZC3H11A, CCDC134, DUSP23, DIPK2A, UBL3, WDR25, AFF1, TERF2, KIF15, MOSPD1, SLC6A15, PTCD1, PSAP, DERA, ASH1L, RELA, CMSS1, SH3PXD2A, PAF1, SNRNP27, TSLIG3A, GORASP1, SCNM1, ATAD3A, UBAP2, SEC61A2, KIF18B, DPF2, SPTLC2, MEF2D, B3GALNT1, FAM8A1, UBE2J1, RAB18, MAFG, NUFIP1, ARSB, KLF16, SFXN4, EP400, ESPNL, MGA, ZNF516, PIMREG, IL6ST, RETREG1, DNAJC14, USP54, ANKRD17, C1GALT1C1, POLD3, KNSTRN, GABARAPL2, PKMYT1, TAF3, DTX2, MIEF1, CGGBP1, H1-10, TXNL4B, PDHX, POC1A, SEMA4C, LMF2, DISP2, STAU1, OVCA2, PPP2R5D, MT-ND3, FEN1, SUZ12, SAMD1, PPP1R10, U2SURP, CBARP, SVIP, ZNHIT6, COL6A3, NCAPD3, SDC4, TMPO, RASSF8, WWP2, CDH2, HYAL2, DNASE2, ZNF592, RPLP2, EDIL3, DLGAP5, TMEM9, NOTCH2, SYT11, TMEM62, CORO1A, PPL, HTRA1, LAMTOR1, CHST10, CLASP2, ADCY7, UAP1L1, SYPL1, CDKAL1, FIGNL1, ALAS1, TMCO1, CLCC1, QSER1, UBE2C, SMTN, STX18, NUSAP1, KTI12, POGLUT2, SLC19A1, MKLN1, KDM1B, THBS2, MYO1E, LSM14B, PCDHGC3, UBQLN1, BLK, TTC13, KCNN1, EED, C6orf120, MCM10, CDK2, CEP290, NOL7, SERINC3, RAB7A, CEP192, RANBP10, FASTKD2, SRXN1, PRR12, PHF1, BOP1, LAGE3, METTL9, SLAIN2, KIF18A, MXRA8, GTSE1, DNAJB12, RASAL2, DCLK1, ITPRIP, CHLSN, UPF2, HK2, APOB, SACS, CEP55, FTL, ENG, DDX52, ARV1, CDCA5, DMAP1, TFR2, TRIR, RAD18, CD63, FUS, MMP1, HLA-DRA, SPTY2D1, HMGXB3, RALY, CCNB1, SUGP1, LARP1, OSBPL1A, ATP6V1F, TMEM106B, INTS14, HERPUD1, TCAF1, MCAM, OBI1, RNPC3, MDFIC, SLC16A2, MFSD12, YIF1B, CRTC2, ZFYVE27, SLC52A2, PPIH, RAB22A, BAZ1B, FBN1, NDC80, WDR91, LARP4, MRPL9, PPIL2, NPC1, LARP4B, FOXP1, RBM34, PLRG1, TOR1B, FOSL1, GDE1, ADAMTS1, SMARCC1, LRCH4, SLC6A8, OSBPL8, INCENP, RNF167, NIFK, KIFC3, ACOX3, RING1, PSRC1, ZC3H18, FRRS1, SLC20A1, FAM177A1, CEP250, H1-1, PALM2AKAP2, RAE1, PLEKHO1, LENG1, PDE4DIP, ABHD3, MITF, TMEM131L, MRPL1, STAU2, DNAJB14, TCF20, SRRM1, G3BP2, WIPF1, NDUFS3, YRDC, CHORDC1, ZNF672, CSGALNACT2, QSOX2, KMT2B, SPNS1, MRGBP, KIF23, C8orf33, ZC3H10, RNF139, TASOR2, REST, FAM107B, TBL3, SKI, FAM234B, TGFBR2, MCRS1, LRRFIP1, SPG21, UTP3, ARMCX4, PLSCR1, CHTOP, YME1L1, PIGH, SLC38A12, WIPF2, PEDS1, SATB2, KIAA0753, MAN1A2, YAP1, REEP4, P2RX4, CDCA7L, CCDC71L, KIF4A, FAM174A, ALKBH7, TMEM245, DHX38, MPV17L2, SERBP1, ATG9A, SMARCA4, ARID1A, SELENON, ERF, FAU, MCTP1, CFAP20, DDX56, SUMF2, AIFM2, SLU7, SBF1, TMEM39B, KDM2A, TMX2, BAG5, CKLF, FKBP11, IRAK1, CORO1B, CDK1, ARHGAP11A, TOP3A, PTPRG, KIF22, BAIAP2, CREBBP, BRMS1, ISY1, TUT1, TMEM165, SRCAP, DDX5, ARHGAP23, TPCN1, RNPS1, LRWD1, RPRD2, CCDC92, TRIP6, RNASE4, SLX9, RNF187, NDRG1, NOL8, UBE4B, DNAJA1, MFAP1, ATRN, CREB1, ZNF644, G3BP1, CYB561A3, CPSF4, SPEN, SLC4A4, NPM3, CBLL1, HELLS, TMEM242, CLIP3, TAX1BP1, MRPS30, EPHB2, MAP3K6, NDC1, STIM2, RIF1, H1-4, CTDNEP1, HDHD5, VAPB, DUSP11, AUP1, DDX20, OSTM1, FLCN, CENPQ, SDF4, PEX19, TRMT1, ANKRD52, PAG1, MRPL24, UTP4, ANKLE2, SLC61A1, PDRG1, CHAF1A, ATP6AP1, POLA2, PHIP, YIF1A, KPNA2, GPATCH2L, THAP4, BRAT1, HJURP, SYTL4, EFR3B, SGPP1, TFAP4, TYRO3, PHRF1, CHMP6, NDUFA8, PKNOX1, UBE2G2, EAF1, STX10, CASP8AP2, NUP88, SELENOH, NENF, MRPS18A, ALKBH1, RAB20, ANKRD27, IFI27L2, GRN, KEAP1, TOP2A, ENTPD4, CHD9, PINX1, UTP18, ATF6, NUF2, NDUFB8, PIBF1, NCOA5, GBA1, DNLZ, DHX8, COPZ2, BRCA2, SGCB, MBD3, B3GNT9, DSG2, BUB1B, SMARCD1, DYNC1LI1, BAP1, MAP7D1, TPRN, CDCA3, UBE2T, MBD2, MRPL40, INO80E, TCTN3, ATP1B3, GNS, ATP5ME, SLC25A18, MLLT10, TRIM26, CDCA8, ACP2, CASP2, ST3GAL4, SLC26A6, NRIP1, CDC5L, HCFC2, EML5, BUD23, WDR74, TRPS1, USP42, ASB15, MEST, ZNF598, SLITRK5, NOPCHAP1, SAFB, YBX1, GRAMD1A, UBTF, GMEB2, MED8, RRP15, BACE2, CLMP, TBC1D13, TDRD3, FREM2, UGT8, LGALS8, FKBP15, RYBP, AFG2B, MPZL1, SLC15A4, TOR4A, PPIP5K2, SPAG1, RND3, PCM1, DLC1, CDC6, PLA2G15, ZFAND2B, RANBP9, DNMT1, RAI1, UBIAD1, TRMT13, NCOA2, ZNF697, DDX6, TOE1, VAT1, ZYX, NHEJ1, DNAJB2, PRRC2C, ATF7IP, KIF14, CNIH3, P3H2, CEND1, MANBA, PIAS3, LTBP1, CRNKL1, WWTR1, MAZ, RHOG, ITGA5, MYDGF, CXXC1, NPC2, GTPBP4, KIF7, TEX264, TYSND1, NFIC, GOLM1, MELK, ADPGK, VANGL1, CD99L2, RLIM, ZNF512, CEP41, EIF3G, OFD1, HSCB, AURKA, ANKRD26, MGAT1, WAC, CEP97, RCL1, ZFR, BUB1, TSPAN10, PRC1, ZC3HAV1, MFSD1, HNRNPD, ESS2, L3MBTL2, HSD17B12, ADGRG1, SLF2, FAM3A, MMS22L, WDR33, TMEM233, C19orf47, SRRM2, ALDH3B1, ADAM12, POLR2I, NACC2, GPS2, CBX8, GPATCH1, TTF1, TENT4A, CCNB2, CHAF1B, ZNF207, TMBIM6, B4GALT4, MCOLN1, TPX2, DGLUCY, ROMO1, RBM17, CIB1, EDF1, TOPBP1, EXTL2, GALNT5, PRIM2, PARP1, PDK1, KCTD10, CSF1, RCC1L, SPRY4, TOPORS, LRP11, TNKS, PPAN, GATAD2B, DIP2C, EPC2, RAP2A, MKI67, PITRM1, PLPP4, ZNF579, LACTB2, FAM111A, LAMP1, FBXO28, CLOCK, CRIM1, RAB29, PLEKHM1, SLC38A7, SCARA3, JUN, SCAF1, CTSL, GPATCH4, ISG20L2, DSEL, RRM1, HIRA, RETREG2, RPL13, SRSF3, ZFP64, HHIPL2, DNPH1, KCTD13, MAN1B1, EIF1, PRR11, PSEN2, HLA-DRB1, PTGES, DDX21, USP36, CAMSAP2, NUP50, TRIM28, ANKRD39, SRSF1, CEP89, PHF23, NOP53, MFF, SREK1, PXK, CCPG1, CSTF2T, KIAA1671, STX7, CENPO, CCDC136, POMK, ZWINT, ZNF142, CDT1, RFX5, SYTL3, WNT7B, OSGEPL1, FAM111B, SIRT1, TTC8, ZNF609, BPHL, HAUS3, GGA2, ATAD2, APH1B, N4BP1, BRD1, AFF4, SORBS2, ZC2HC1A, KAT7, LRIF1, ARL8A, UTP11, VGF, ZNF428, SMARCD3, C1orf122, ORC1, COL16A1, CAPRIN1, CENPM, PRIM1, GAR1, GPAM, BRI3, ZNF444, ZNF106, NDE1, APBB1, LAMA1, GNPTG, RRS1, NOP16, IGFBP7, MORF4L2, HAS1, KNOP1, PTPN2, TBC1D10B, MYPN, LMBRD2, CTSK, PHF3, UBN2, BRD9, SYNRG, DNAJC15, BCL2L2, ZDHHC23, SRSF5, SLC5A6, EXTL3, SQLE, HPX, LRRC49, GDPD3, COQ10B, ZDHHC6, RPS3, KIF20A, NOCT, NDUFA6, SPAG5, SUMF1, LCOR, MARK2, CLPTM1, SCAF11, CHMP4A, GJA1, PLBD2, LIN52, FERMT3, RRP8, SLC4A2, PTK7, TNFRSF10B, FIP1L1, NAB2, PTP4A2, DCP1B, SDCBP, HLA-C, ATP6AP2, APOC3, ZDHHC8, HLA-B, DOLK, PCLAF, PI4K2A, RPL29, SFSWAP, RPA2, GEM, VPS72, CENPF, RRP7A, CIZ1, ABCG2, CSTPP1, TM9SF2, PRRC2B, CDK5RAP1, COL1A2, UQCC1, CEBPB, HOMER2, RBM19, PLEKHB2, DSP, FRG1, FRMD5, DHX33, RBM23, SMARCA1, PHC3, CDCA2, KANSL2, PQBP1, BHLHE41, TTYH3, CLPTM1L, DIDO1, IRF2BP1, NUFIP2, JUNB, PWWP2B, PCOLCE, ELOA, GXYLT1, SLC30A1, GNL2, CFAP97, CHPT1, CENPP, LYAR, SPCS1, TACC1, MLPH, RNASEH1, MCC, PKD2, UBE2A, PIP4P2, UBTD1, MFHAS1, FHOD3, LMO7, MTFR2, NOLC1, LDAF1, TMEM131, SRBD1, SURF6, POM121C, RLF, CERS2, TCHP, KAT6B, TAF8, ECT2, RACGAP1, UHRF1, H1-5, BRPF1, CDC42SE2, VKORC1L1, POLR3D, SRPK1, TONSL, MTG2, ANLN, MRPL23, ZNF460, DNAJC2, GABPA, SEMA7A, HMGA1, NRP1, ATF6B, ATP2A3, CCP110, ATF2, NCS1, SHROOM1, PLAUR, BMI1, FASTK, ZNF668, UVRAG, UNC93B1, COIL, RRP36, RPL26, SNX17, AAMP, TK1, LTBP3, FUNDC2, RPL7A, LRRC8E, BANP, SP2, POLE4, VPS18, DDX24, TGFBR1, NPTXR, HMOX1, LRP12, PLPPR2, WDR76, GPC1, TNRC6B, PSMF1, SLC71A1, STPG1, GALNT10, ECM1, LSM12, BROX, MARK3, MTA2, NOTCH3, KDM5B, ZFYVE19, RPL14, SLX4, SLC29A3, DLG3, ITPKA, MTMR3, JMJD1C, SLC49A4, THBD, METAP1, DENND4B, PGLS, CIT, SLC35F6, EMG1, TYMS, RAB36, SSBP2, LRMDA, PCNT, ADAM8, TM9SF3, PHACTR4, MSL2, RRN3, ARHGAP35, JUND, FNBP4, B4GALT1, NDUFV3, CALCOCO2, SMCR8, IQGAP3, POLR1G, CCDC137, PUSL1, ELL, ZMYND11, MED1, CARMIL2, SACK1G, PTDSS2, DDX51, KIF20B, CENPE, YBX3, BCCIP, RAC2, B2M, KANSL1, NBR1, HMGN5, UBE2S, QTRT2, RBM5, SRSF2, CHD1, FKRP, YTHDC1, DNER, ZBTB24, ISCA1, ZNF574, BCL2L13, MET, EPG5, AURKB, SZRD1, BRCA1, RAB33B, RNF185, NR0B1, WDHD1, CHST14, ZNF121, ZNF280D, MACO1, GATAD2A, APBB2, CABIN1, MDC1, CWC25, ID1, NCAPG2, ATF7, ELF2, STOM, PRPF18, RECQL4, AXL, ZNF776, POLDIP3, SP110, CEP152, PXMP2, DRAP1, UTP23, PGAP4, COX20, LIFR

Column: Table_4.xlsx-DOWN-Gene_names
Caption: Click here for additional data file
Genes (370): GIT1, SNX18, ASAP1, RRAS2, HBP1, ABLIM1, TPM1, FASN, TSLIG3B, PLXNB3, RAPH1, ALS2, EYA4, NHERF1, PM20D2, FRYL, ITGA7, AKR1B1, HEBP2, ITGA11, FCHSD1, CELF2, NRBF2, STARD13, NQO1, FSCN1, ANXA7, PAPSS2, TSPAN13, NUBPL, GALE, TGFB2, GPRC5C, C7orf25, OAS2, TRAF1, CHUK, TAF5L, HECW1, GLIPR2, GSDME, IKBKG, COG7, MPP1, E2F4, LAMA5, ABL2, AKR1A1, RUFY1, GOSR1, TWSG1, GLB1, PAPPA, FADS2, GOPC, NDUFB7, AFAP1, ANXA11, CRK, SEPTIN10, HSD17B8, FHL3, YPEL5, C2CD5, DPP3, MBTPS1, OTUD3, GDPD1, BTAF1, PRRC1, PHOSPHO1, SIRT4, SCRN2, ASPH, VSIR, PSME1, CAPN1, ADA, ARFGAP2, PIP5K1C, DDAH2, L3HYPDH, C3, MSMO1, CPNE8, UBN1, ACSL5, ALDH6A1, CAMK2G, NFKB2, SORT1, GALK1, CARS1, CUL7, JAM2, NCKIPSD, EHD2, MAPKAP1, LOXL1, HDDC2, SH3BGRL, TGM2, RBL2, IST1, FILIP1L, ASMTL, CHEK2, FAM219B, ATP1A3, ASNS, DNM2, CCDC127, CALB2, G6PD, ARHGEF6, SSH3, HDLBP, TBCA, MEGF8, GOT1, TAB1, GMIP, EVI5L, BRD3, CPPED1, RAPGEF2, TTC19, PGM3, EIPR1, RBCK1, PRKCA, CPNE1, CRLF3, SCRN3, CA9, NINJ1, ABCF3, GRIPAP1, IRS1, NBEA, NADSYN1, NOTO, APEH, TRIM16, SLC25A6, MSN, SSC5D, DPY19L3, EIF2AK4, UBR3, RNF6, WDFY2, FAM114A1, ALDH1L2, HOOK2, EXOC7, SMS, NT5E, USP5, EPM2AIP1, PSME2, KPTN, TRIM38, SEC23A, ANXA1, CCDC50, PRDX5, NMD3, PPP6R1, GPI, ALDH2, CNDP2, GFUS, RNPEP, TRIM21, GBE1, IGF2BP2, SIAE, ZC3H6, PFKL, IDH1, DRC11L, APLF, URGCP, NAMPT, TNS3, ZDHHC17, S100A6, MON2, PLCD1, DMWD, PML, RCBTB1, CD9, KRT18, TBK1, DDO, CDC42BPB, MAP4K5, ANXA4, CCDC88A, SH3GLB1, ZSCAN26, KCTD4, MAP2K3, SAGE1, AUH, DPYSL3, MICAL1, OTUB1, IL18R1, CDKN1A, EPN1, APOL6, PIK3R2, SMAD2, AASS, ALDH5A1, PFN2, QPRT, UBA1, PRKAB2, COG8, EIF4A2, PYGL, MED19, NELFCD, WDR44, TTC9C, DCPS, FAHD2A, ADARB1, IRAK4, TBC1D9B, SPATA20, IGBP1, PPCS, TPP1, LLGL1, CCDC90B, VCL, NUBP1, RRAS, ATG101, AARS1, PDGFRB, CARM1, RDH5, CRYZL1, ARHGEF2, SNX6, LDHD, MAP2K2, ECH1, SEPTIN7, ANXA6, H6PD, VPS13D, DHX40, ZMAT3, ALG9, RGP1, SOD2, SLC22A23, COG1, AP2S1, ASS1, RSRC2, RAB24, SEC24A, AKR1D1, MRI1, TRIM27, RYR3, UBXN6, LAMTOR4, RO60, TAGLN3, HTT, S100A11, UBA3, PFKFB4, GLO1, ACSF2, LPIN1, MEAF6, HSPG2, TAOK1, GLCE, SLC27A1, TNS2, CNN3, PICALM, VAT1L, SERPINB7, PID1, CCS, PHGDH, USP11, CCDC85B, MVD, PEX1, TPI1, DNM1, ITM2C, MAGED4, PYCR1, HGSNAT, ACSS3, AP2A2, TIPRL, OLFML2A, MVK, SRI, MAPK7, EDEM3, STX1B, MYO1D, ARIH2, ACSL4, VPS9D1, PSAT1, ACO1, FHL1, WDR24, TTN, WDTC1, SLC25A1, CAPG, ACAD10, GBP2, IKBKB, TAMM41, SH3GLB2, DGKA, IDUA, BABAM2, LAMB2, ARHGEF1, KHDC4, PLIN3, TALDO1, ALAD, ARAF, LARP6, IFT74, SRR, TBC1D25, SAMD9, VEPH1, VIPAS39, PCYT2, ATG7, SYNJ2, PLEKHA5, CDH13, IGF2BP3, RCHY1, CTBP1, AKR7A2, LDHA, PNPLA2, PTGS2, VPS35L, ANGEL1, AK3, CAMK2B, TNFAIP2, RANBP3, S100A13
